Paper: PMC6546669
Gene lists read by software from the paper's tables and supplementary files (Rummagene). Names were converted to human gene symbols, whatever the organism studied; row order is not kept.

Column: 11356_2019_4985_MOESM7_ESM.xlsx-Overall-AVERAGE_VALUES
Caption: (XLSX 1295 kb)
Genes (10): ATP5PF, F10, F11, F12, F2, F3, F5, F7, F8, F9

Column: 11356_2019_4985_MOESM5_ESM.xlsx-Overall-AVERAGE_VALUES
Caption: (XLSX 530 kb)
Genes (8): ATP5PF, F10, F2, F3, F5, F7, F8, F9
